Paper: PMC8409653
Gene lists read by software from the paper's tables and supplementary files (Rummagene). Names were converted to human gene symbols, whatever the organism studied; row order is not kept.

Column: pone.0247287.s009.xlsx-OASIS_associations_200714_15115-GENE
Caption: basis for biologic plausibility (Table 2). Full GWAS results for AAA are included in **S5 Table**  Complete results for SNPs associated with AAA.(XLSX)  Click here for additional data file
Genes (17): ADAMTS8, ALDH1B1, ATOH8, BABAM1, CELSR2, CIMIP1, EDN3, INSL4, JAK2, MYO9B, NUDT12, OMA1, PKIA, PKP4, PSRC1, PTGS1, RNASE10
